Paper: PMC11681178
Source: Rummagene, which extracts columns of genes from supplementary tables. Genes are given as human symbols even where the study used another organism, and not in the table's order.

Column: 42003_2024_7408_MOESM3_ESM.xlsx-S_Data_7-Gene_Symbol
Genes (1016): A4GNT, AACS, AADAC, AADAT, AANAT, AASS, ABAT, ABCA1, ABCB11, ABCB4, ABCC1, ABCC3, ABCC4, ABCC5, ACAA1, ACACA, ACACB, ACAD10, ACAD8, ACAD9, ACADM, ACADS, ACADSB, ACAT2, ACHE, ACLY, ACMSD, ACO1, ACO2, ACOT12, ACOT2, ACOT8, ACOX1, ACOX3, ACP1, ACSL1, ACSL3, ACSL4, ACSM1, ACSS1, ACSS2, ACY1, ACY3, ACYP1, ADA, ADCY1, ADCY10, ADCY2, ADCY5, ADCY6, ADCY7, ADCY8, ADCY9, ADH1C, ADH4, ADH7, ADHFE1, ADK, ADSL, ADSS1, ADSS2, AGA, AGL, AGPAT2, AGPAT3, AGPAT4, AGPAT5, AGPS, AGXT, AGXT2, AHCYL1, AHCYL2, AICDA, AK1, AK2, AK3, AK5, AK7, AKR1A1, AKR1C1, AKR1D1, AKR7A2, ALAD, ALAS2, ALDH18A1, ALDH1A1, ALDH1A2, ALDH1B1, ALDH1L1, ALDH3B1, ALDH4A1, ALDH5A1, ALDH6A1, ALDH7A1, ALDOA, ALDOC, ALG1, ALG2, ALOX15B, ALOX5, ALPL, ALPP, AMACR, AMDHD2, AMPD1, AMPD2, AMPD3, AMT, AMY1A, AMY1B, AMY1C, AMY2B, ANPEP, AOC3, AOX1, APRT, AQP8, ARG1, ARSA, ARSB, ASAH1, ASL, ASMT, ASNS, ASPA, ASRGL1, ASS1, ATP1A2, ATP1A3, ATP1A4, ATP1B2, ATP1B4, ATP2B3, ATP2B4, ATP4A, ATP4B, ATP5F1A, ATP5F1B, ATP5F1C, ATP5F1D, ATP5F1E, ATP5MC1, ATP5MC2, ATP5MC3, ATP5ME, ATP5MF, ATP5MG, ATP5PD, ATP5PF, ATP6V0A4, ATP6V0B, ATP6V0C, ATP6V0D1, ATP6V0E1, ATP6V1A, ATP6V1B1, ATP6V1B2, ATP6V1C1, ATP6V1C2, ATP6V1D, ATP6V1E2, ATP6V1F, ATP6V1G2, ATP6V1G3, ATP6V1H, ATP8A1, AUH, B3GALNT1, B3GALT5, B3GALT6, B3GAT2, B3GAT3, B3GNT2, B3GNT3, B3GNT6, B3GNT7, B3GNT8, B4GALT2, B4GALT7, BAAT, BCAT1, BCAT2, BCKDHA, BCKDHB, BCO1, BDH1, BHMT, BHMT2, BLVRB, BPGM, CA12, CA13, CA2, CA5B, CA7, CBS, CD38, CDIPT, CDO1, CDS1, CDS2, CERK, CERT1, CHAT, CHDH, CHIA, CHKA, CHKB, CHPF, CHPT1, CHST1, CHST12, CHST13, CHST2, CHST4, CHSY1, CKM, CLC, CLYBL, CMAS, CNDP1, COASY, COMT, COQ2, COQ3, COQ6, COX4I1, COX5A, COX5B, COX6A1, COX6A2, COX6C, COX7A1, COX7A2L, COX7B, COX7B2, COX7C, COX8A, COX8C, CPOX, CPS1, CPT1B, CPT2, CRAT, CROT, CS, CSAD, CSGALNACT1, CSGALNACT2, CTH, CTPS1, CTPS2, CYBRD1, CYC1, CYP11A1, CYP19A1, CYP21A2, CYP24A1, CYP27A1, CYP27B1, CYP2C18, CYP2C19, CYP2C8, CYP2C9, CYP2E1, CYP3A4, CYP3A7, CYP46A1, CYP4A11, CYP4F2, CYP4F3, CYP4F8, CYP7B1, DAD1, DAO, DBH, DCK, DCXR, DDO, DEGS1, DGAT1, DGKB, DGKE, DGKG, DGKH, DGKI, DGKQ, DGUOK, DHODH, DLAT, DLST, DMGDH, DNMT1, DNMT3A, DNMT3B, DOT1L, DPAGT1, DPM1, DPM2, DPM3, DPYD, DPYSL2, DPYSL3, DTYMK, DUOX1, DUT, EBP, ECH1, ECHS1, ECI1, EHHADH, EHMT1, EHMT2, ELOVL4, ENGASE, ENO1, ENO2, ENO3, ENPP1, ENPP2, ENTPD1, ENTPD2, ENTPD4, ENTPD5, ETFDH, ETNK1, EXT2, EXTL1, EXTL2, EXTL3, FADS2, FAH, FBP1, FBP2, FCSK, FDFT1, FDPS, FECH, FH, FLAD1, FOLR1, FOLR3, FTCD, FUCA1, FUT1, FUT3, FUT8, G6PC3, G6PD, GAA, GAD1, GAL3ST1, GALC, GALE, GALK2, GALNT1, GALNT10, GALNT11, GALNT12, GALNT13, GALNT15, GALNT2, GALNT3, GALNT5, GALNT7, GALNT8, GALNT9, GALT, GAMT, GANC, GAPDH, GAPDHS, GART, GBA1, GBGT1, GCK, GCNT3, GCSH, GDA, GFPT1, GGH, GGPS1, GGT1, GK, GK3, GLA, GLCE, GLO1, GLRX, GLS, GLS2, GLUD1, GLUD2, GLUL, GMPPA, GMPPB, GMPR2, GMPS, GNE, GNPDA1, GNPDA2, GOT1, GOT2, GPAA1, GPAM, GPD2, GPI, GPT, GPX1, GPX2, GPX3, GPX4, GPX6, GRHPR, GSR, GSTM1, GSTZ1, GUCY1A1, GUCY1B1, GUCY2C, GUCY2F, GUSB, GYG1, GYG2, GYS1, GYS2, HAAO, HADH, HADHA, HADHB, HAGH, HAGHL, HAL, HAO1, HAO2, HAS3, HEXA, HEXB, HIBADH, HIBCH, HK1, HK3, HMGCL, HMGCLL1, HMGCR, HMGCS1, HPRT1, HS2ST1, HS3ST1, HS3ST3A1, HS3ST3B1, HS3ST5, HS3ST6, HS6ST2, HSD11B1, HSD11B2, HSD17B1, HSD17B2, HSD17B4, HSD17B7, HSD3B1, HSD3B7, IDH2, IDH3B, IDH3G, IDI1, IDS, IMPA1, IMPA2, IMPDH1, IMPDH2, INPP4A, INPP4B, INPP5A, INPP5B, INPP5D, INPP5E, INPP5J, IP6K1, IP6K2, IP6K3, IPMK, IREB2, ITPA, ITPKA, ITPKC, IVD, KHK, KMT2C, KMT5A, KYNU, LCAT, LCT, LDHA, LDHAL6B, LDHB, LDHC, LGSN, LIPG, LPL, LRAT, LSS, LTC4S, MAN1A1, MAN1A2, MAN1B1, MAN1C1, MAN2A1, MAN2A2, MAN2B1, MAN2C1, MANBA, MANSC1, MAOA, MAOB, MAT1A, MAT2A, MAT2B, MCCC1, MDH1, MDH1B, ME2, ME3, MGAM, MGAT2, MGAT3, MGAT4A, MGAT4B, MGAT5, MGLL, MGST2, MGST3, MIOX, MLYCD, MMAA, MMUT, MOGAT1, MOGAT2, MOXD1, MPI, MPO, MPST, MSMO1, MT-CO1, MT-CO3, MT-ND2, MT-ND3, MT-ND4L, MT-ND5, MT-ND6, MTAP, MTHFD1L, MTHFR, MTHFS, MTMR3, MTR, MVD, MVK, NADSYN1, NAGA, NAGS, NANS, NDST1, NDST2, NDST3, NDUFA10, NDUFA13, NDUFA3, NDUFA5, NDUFA6, NDUFA7, NDUFA8, NDUFA9, NDUFB1, NDUFB3, NDUFB4, NDUFB5, NDUFC1, NDUFC2, NDUFS1, NDUFS2, NDUFS3, NDUFS5, NDUFS8, NDUFV3, NEU1, NEU2, NEU4, NME1, NME3, NME6, NME7, NMNAT2, NMRK1, NNMT, NNT, NOS2, NOS3, NPR2, NSF, NT5C1B, NUDT2, NUDT9, OCRL, ODC1, OGDH, OLAH, OPLAH, OTC, OXCT2, P4HA1, P4HA2, P4HB, PAFAH1B1, PAFAH1B2, PAFAH1B3, PAFAH2, PAICS, PANK1, PANK2, PANK3, PANK4, PAPSS1, PAPSS2, PC, PCBD1, PCCA, PCK1, PCYT1A, PCYT1B, PDE10A, PDE2A, PDE3B, PDE4B, PDE4C, PDE4D, PDE5A, PDE6A, PDE6B, PDE6C, PDE6H, PDE7A, PDE7B, PDE8A, PDE8B, PDE9A, PDHA1, PDHA2, PDXP, PEMT, PFKFB1, PFKFB3, PFKM, PFKP, PGAM2, PGAP1, PGD, PGK2, PGM2, PGS1, PHOSPHO1, PHYH, PI4K2A, PI4KA, PI4KB, PIGA, PIGC, PIGF, PIGG, PIGH, PIGK, PIGL, PIGM, PIGN, PIGO, PIGP, PIGQ, PIGS, PIGU, PIGV, PIGW, PIGX, PIK3C2A, PIK3C2B, PIK3C3, PIK3CA, PIK3CD, PIK3CG, PIK3R1, PIK3R2, PIK3R3, PIK3R5, PIKFYVE, PIP4K2A, PIP4K2C, PIP5K1C, PKLR, PKM, PLA2G12A, PLA2G1B, PLA2G2A, PLA2G2D, PLA2G2E, PLA2G3, PLA2G7, PLCB1, PLCB2, PLCB3, PLCB4, PLCD1, PLCD3, PLCE1, PLCG1, PLCG2, PLCH1, PLCH2, PLCXD2, PLCZ1, PLD1, PLD2, PLOD1, PLOD2, PLOD3, PLPP1, PLPP2, PLPP3, PNLIP, PNLIPRP2, PNMT, PNPLA4, PNPO, PPA2, PRDX1, PRDX2, PRDX3, PRPS2, PSAT1, PSPH, PTDSS2, PTGDS, PTGES, PTGES2, PTGIS, PTGR3, PTGS1, PTGS2, PYCR1, PYGB, PYGL, QPRT, RBKS, RDH14, RDH16, RDH5, RDH8, RENBP, RFK, RHAG, RHBG, RPE, RPIA, RPN1, RPN2, RRM1, RRM2, SAT1, SAT2, SC5D, SCD, SCLY, SCP2, SDHA, SDHB, SDHC, SDHD, SDR16C5, SDS, SEPHS1, SEPHS2, SETD7, SGPL1, SGPP1, SGSH, SHMT1, SHMT2, SI, SLC10A1, SLC12A1, SLC12A2, SLC13A1, SLC13A2, SLC13A3, SLC13A4, SLC13A5, SLC15A2, SLC16A1, SLC16A10, SLC16A3, SLC16A7, SLC16A8, SLC17A1, SLC17A2, SLC17A4, SLC17A5, SLC17A6, SLC18A1, SLC19A1, SLC19A2, SLC19A3, SLC1A1, SLC1A2, SLC1A3, SLC1A4, SLC1A5, SLC20A1, SLC20A2, SLC22A1, SLC22A2, SLC22A3, SLC22A4, SLC22A5, SLC23A1, SLC24A1, SLC25A1, SLC25A12, SLC25A13, SLC25A14, SLC25A16, SLC25A2, SLC25A20, SLC25A21, SLC25A27, SLC25A3, SLC25A4, SLC25A6, SLC26A1, SLC26A11, SLC26A2, SLC26A4, SLC26A6, SLC26A7, SLC26A8, SLC26A9, SLC27A1, SLC27A2, SLC27A4, SLC27A5, SLC28A1, SLC28A2, SLC28A3, SLC29A3, SLC2A1, SLC2A11, SLC2A13, SLC2A14, SLC2A3, SLC2A4, SLC2A9, SLC32A1, SLC33A1, SLC34A3, SLC35A1, SLC35A2, SLC35C1, SLC35D1, SLC35D2, SLC36A1, SLC38A2, SLC38A3, SLC38A4, SLC38A5, SLC3A1, SLC3A2, SLC43A2, SLC46A1, SLC4A1, SLC4A10, SLC4A2, SLC4A3, SLC4A5, SLC4A7, SLC4A8, SLC4A9, SLC5A1, SLC5A10, SLC5A12, SLC5A3, SLC5A5, SLC5A6, SLC5A7, SLC5A8, SLC5A9, SLC6A1, SLC6A12, SLC6A14, SLC6A2, SLC6A3, SLC6A4, SLC6A6, SLC6A8, SLC6A9, SLC7A1, SLC7A10, SLC7A2, SLC7A3, SLC7A5, SLC7A6, SLC7A7, SLC7A8, SLC8A1, SLC8A2, SLC8A3, SLC9A1, SLC9A2, SLC9A3, SLC9A4, SLC9A5, SLC9A8, SLCO1B1, SLCO1C1, SLCO2A1, SLCO3A1, SLCO4A1, SMPD3, SOD1, SOD2, SORD, SPCS2, SPCS3, SPHK2, SPTLC1, SPTLC2, SQLE, SRM, ST3GAL1, ST3GAL2, ST3GAL3, ST3GAL4, ST3GAL5, ST6GAL1, ST6GALNAC1, ST6GALNAC2, ST6GALNAC5, ST8SIA1, ST8SIA5, STARD3, STS, SUCLA2, SUCLG1, SUCLG2, SULT1A1, SULT1A3, SULT1E1, SULT2A1, SULT2B1, SUOX, SUV39H1, SYNJ1, SYNJ2, TALDO1, TAT, TBXAS1, TCIRG1, TGDS, TH, TK1, TK2, TKTL2, TMEM54, TPH2, TPI1, TPK1, TPO, TRDMT1, TREH, TST, TXNRD1, TXNRD2, TXNRD3, TYMP, TYMS, TYRP1, UAP1, UAP1L1, UCK2, UCP2, UCP3, UEVLD, UGDH, UGP2, UGT1A10, UGT1A8, UGT2B17, UGT2B28, UGT2B7, UMPS, UPP1, UPP2, UQCR10, UQCRB, UQCRC1, UQCRC2, UQCRFS1, UQCRH, UQCRQ, UROC1, UROD, UROS, UST, UXS1, VNN1, VNN2, XDH, XYLB, XYLT1, XYLT2
